Paper: PMC10670406
Source: Rummagene, which extracts columns of genes from supplementary tables. Genes are given as human symbols even where the study used another organism, and not in the table's order.

Column: gels-09-00841.nxml--Formulation_Code
Caption: Higuchi, and Korsmeyer–Peppas models, to in vitro drug dissolution data. The results presented in **Table 1**  Release kinetic modelingF17.4F2F3F4F5F6F7F8F9
Genes (7): F2, F5, F8, F9, ATP5PF, F3, F7
